Paper: PMC10987636
Source: Rummagene, which extracts columns of genes from supplementary tables. Genes are given as human symbols even where the study used another organism, and not in the table's order.

Column: 44320_2024_22_MOESM6_ESM.xlsx-Supp_table_5_jax_disease_genes-initial_alias
Genes (165): ABCD1, ABCD2, ABL1, ABL2, ABR, ACP2, ACTB, ADGRG1, AFDN, AFG3L2, AGA, ALG13, ALS2, AMBRA1, ANGPT1, ANXA7, AP5Z1, APOE, APP, AQP4, ASCL1, AVIL, B4GAT1, BCR, BLOC1S2, BRAF, BRINP1, BRPF1, C3, CAP1, CCL3, CCR5, CDH18, CFL1, CHD7, CNBP, CNTF, COL1A1, CP, CRPPA, CTNNB1, DAG1, DNER, DNMT1, DOCK10, DRD2, EBF2, ECRG4, EDIL3, EFR3A, EID1, EIF2B4, EIF2B5, EIF4A3, EMX1, EN1, EVA1A, FOLH1, FOXC1, FUT9, FZD4, GBX2, GFAP, GLI3, GNL3, GRM3, H2AZ2, HAP1, HBP1, HES1, HES3, HES5, HIVEP2, ID1, ID2, ID3, ID4, IGF2BP1, ITGB1, KCNJ10, KDM2A, KMT2D, KNL1, LEMD2, LEP, LIG3, LMO4, LYST, MANF, MEGF10, METTL14, MIB1, MLC1, MYCN, NCALD, NCAPH, NCAPH2, NDOR1, NDRG2, NF1, NODAL, NOS2, NPC1, NR2E1, NRG1, NSDHL, OMP, ORC3, OVOL2, PALS1, PDSS2, PHF21B, PHOX2B, PHYH, PIANP, PLA2G6, PLXNB1, PLXNB2, POMGNT2, PQBP1, PRNP, PRRC2A, PSEN1, PTBP1, PTBP2, PTEN, PTK2, PTPRF, PTPRS, PTPRT, PYCR2, RAB35, RAD54L2, RBM8A, REST, RHOA, RTCA, RTN4R, RTN4RL1, SCUBE1, SEC23A, SEPTIN14, SHH, SLC16A7, SLC1A3, SLX1B, SMC2, SRRM4, STIP1, TACO1, TCOF1, TGIF1, TGIF2, TLR2, TNFRSF1A, TNFRSF1B, TSC1, UPF3B, USP22, VCP, VIM, VIT, WDFY3, WDR62, WNT1
